Paper: PMC11648501 (part 1 of 2)
Gene lists read by software from the paper's tables and supplementary files (Rummagene). Names were converted to human gene symbols, whatever the organism studied; row order is not kept.

Column: evcna-2-3-202.nxml-Table_2-Unnamed_0
Genes (51): EPO TNF TNFSF11 IL4 ANGPT2 ADAM12 IL1B CXCL12 VEGFA ADAM17 BMP6 TIMP1 IGF2 FGF2 PDGFB TGFB2 TGFB3 PLAT TIMP3 ST14 BMP2 TGFB1 PLAU CCL5 HGF IL11 EGF IL1A CSF1 LIF PDGFC KITLG CD40LG TIMP2 MMP14 IGF1 ADAMTS9 CCN2 MMP3 WNT1 MMP1 INHBB BDNF IFNG MMP13 MMP15 IL18 MMP9 MMP2 IL6 APC

Column: evcna-2-3-202-SupplementaryMaterials.pdf-13-miR-24-3p
Genes (39): CORO1A CYP11B2 BRCA1 BCL2L11 AURKB CDK4 DEDD ARHGAP19 H2AX ATG4A CHEK1 E2F2 EIF2S3 HMOX1 DYRK2 CDKN1B GATA3 FURIN CDKN2A FGFR3 FGF11 IFNG DND1 ACVR1B FSCN1 COPS5 CARD10 BCAR1 HNF4A FBXW7 ABCB9 CCNA2 CDK1 IL4 FEN1 DHFR FAF1 CCND1 AGPAT2

Column: evcna-2-3-202-SupplementaryMaterials.pdf-13-miR-125b-5p
Genes (41): ALOX5 CGN E2F2 DRAM2 AKT1 DKK3 CDKN2D ERBB2 EPOR ANGPT2 EPO BCL2 E2F3 APLN BTG2 EIF5A2 CCNJ CBFB ARID3B BCL2L2 BCL3 BAK1 CYP24A1 BBC3 DUSP6 APC CD44 BMF CSNK2A1 ERBB3 CDKN2A ARID3A ABTB1 EGFR DGAT1 CEBPA CDH5 ENPEP BMPR1B EIF4EBP1 AHRR

Column: evcna-2-3-202-SupplementaryMaterials.pdf-13-miR-222-3p
Genes (39): DKK2 BMF DICER1 ABCB1 ARID1A GNAI3 GRB10 CERS2 CYB5A ARTN FOXO1 ETS1 ATM ECT2 CAPRIN1 CXCL2 ABCG2 CORO1A GNAI2 CDC27 ESR1 DIRAS3 CDKN1B EPB41L3 CCL3 FOXO3 FBXW7 BBC3 CFTR CDKN1C CDK2 EGF CARM1 GJA1 FBXO8 E2F1 CHUK FOS HAX1

Column: evcna-2-3-202-SupplementaryMaterials.pdf-13-miR-21-5p
Genes (40): FMOD BCL6 ERBB2 CDC25A BASP1 CCL20 DDAH1 EGFR ABCB1 DOCK7 DOCK4 EIF4A2 BMI1 ANP32A DERL1 CADM1 EGLN1 MT-CO2 E2F1 CEBPB BCL10 DOCK5 BTG2 DAXX BMPR2 BCL2 ANKRD46 FOXO1 COL4A1 CLU CDK2AP1 FBXO11 AKT2 DUSP10 CASP8 APAF1 CBX4 FASLG CCR1 DNM1L

Column: evcna-2-3-202-SupplementaryMaterials.pdf-13-miR-221-3p
Genes (40): DICER1 ICAM1 CREBZF ARIH2 BRAP HECTD2 ESR1 CXCL12 KIT BMF CTCF ARF4 ANXA1 FOXO3 BNIP3 BNIP3L CDKN1C ADAMTS6 DKK2 ETS1 APAF1 GRB10 BECN1 DVL2 HMGXB4 ASZ1 HOXB5 BCL2L11 CORO1A FOS GJA1 FMR1 ARNT CDKN1B DIRAS3 CERS2 MDM2 MBD2 BBC3 DDIT4

Column: evcna-2-3-202-SupplementaryMaterials.pdf-14-INSIG1
Genes (46): ZNRD2 NDST1 WNT4 MMP14 MAFB PDGFRB TMEM92 PAK4 NOTCH1 XIAP SLC6A4 S100A8 MYC PSAP POLD1 LDHA TACC3 STX16 ZNF217 SH3PXD2A MAPK7 PTPRF MLEC SP1 ST7L LDHB MAPK14 TRIM11 NOS3 TP53 PRKCH PTPN9 MXI1 MAP3K9 JPH2 TMED7 NCAN TNK2 TGFB1 PRDX6 NCSTN PCNA MT1M REG4 MEN1 TRIB3

Column: evcna-2-3-202-SupplementaryMaterials.pdf-14-ETS1
Genes (45): GAB2 HK2 NES NTRK3 PIGF IRF4 FES LIPA PIAS3 ICAM2 FGFR2 NKIRAS2 MAP3K11 GSS KLF13 IGF1R MAPK14 IKZF2 MMP26 GLI1 HMGA2 MXD1 LACTB LIN28A MUC1 FZD6 PHF8 MEGF9 PCTP MCL1 LIN28B IKZF3 NEU1 IGF2 MMP13 KLC2 MAN1B1 IL6R NCOR2 LIFR GRIN2A HMGA1 JAK2 IKZF4 MMP2

Column: evcna-2-3-202-SupplementaryMaterials.pdf-14-HSP90B1
Genes (47): ICAM1 KIT NLRP3 STAT3 NFIX TAL1 TP53 SCARB1 MEF2C STMN1 ZNRD2 IGF1R MAFB RUNX2 TIMP3 PRDM1 SP3 PAX6 RHOB PPP2R2A PTEN SOD2 LIF TOX SELE SLC2A4 PLXNC1 PTBP2 NFIA POLR3G SSX2IP SP1 MMP1 TNFSF10 RECK STAT1 PARP1 TCEAL1 MGMT RAB12 LMO2 IL6 TMED7 SMAD5 SEMA3A STAT5A MYL9

Column: evcna-2-3-202-SupplementaryMaterials.pdf-14-FZD6
Genes (46): MTAP NFIA MSLN NFIB PSMD9 IL12A MSH2 PTPN14 PIK3R1 IGF1R PLAT MYD88 LRP6 ICAM1 IRAK1 PTEN PCBP1 RASGRP1 ISCU NAV3 LRRFIP1 NTF3 PPARA PIAS3 PTX3 RECK OXTR PDCD4 MEF2C JAG1 HPGD NCAPG MAP2K3 JMY HMGB1 PCGF2 ICOSLG NCOA3 IL1B HNRNPK MARCKS MSH6 GDF5 PPIF PLOD3 RASA1

Column: evcna-2-3-202-SupplementaryMaterials.pdf-14-MEOX2
Genes (30): PTEN MMP2 RAB1A SIRT1 STMN1 TCEAL1 USP18 RECK TMED7 TNFSF10 TIMP3 MGMT WEE1 RAD51 NAIP TP53 STAT5A PIK3R1 MYBL1 SELE SSX2IP TRPS1 RUNX1 PAK1 SOCS3 ZEB2 SOCS1 RB1 TICAM1 TBK1

Column: evcna-2-3-202-SupplementaryMaterials.pdf-15-miR-193b-3p
Genes (16): YWHAZ SHMT2 PLAU PRAP1 MAX RAD51 MCL1 CCND1 MYB AKR1C2 KRAS ETS1 ESR1 SMAD3 KIT NF1

Column: evcna-2-3-202-SupplementaryMaterials.pdf-15-miR-30c-5p
Genes (30): DNMT1 DLL4 JAK1 RUNX2 PAK1 CASP3 FOXO3 NOTCH1 NCOR2 EIF2S1 IL11 IDH1 FASN CAMK2D DDIT4 IER2 RARB BECN1 RFX6 MTA1 BCL9 CCND2 CDC42 MTTP RASAL2 CCN2 HDAC4 SERPINE1 MCL1 HSPA4

Column: evcna-2-3-202-SupplementaryMaterials.pdf-15-miR-191-5p
Genes (18): CDK6 MDM4 SATB1 RPS6KA3 BASP1 SOX4 YBX3 NOTCH2 LRRC8A IL1A CEBPB CCND2 CTDSP2 NDST1 CDK9 EGR1 SLC16A2 TMC7

Column: evcna-2-3-202-SupplementaryMaterials.pdf-15-miR-99a-5p
Genes (15): FKBP5 SERPINE1 RAVER2 TRIB2 AKT1 MTMR3 AGO2 CTDSPL SMARCA5 IGF1R MTOR HOXA1 FGFR3 CAPNS1 NOX4

Column: evcna-2-3-202-SupplementaryMaterials.pdf-15-miR-100-5p
Genes (24): IGF1R NCOR2 PLK1 HS3ST2 SMARCA5 RNF144B ZNF215 CCN1 ZNRF2 AKT1 THAP2 ACKR3 ATM FGFR3 HOXA1 FLT1 IGF2 CTDSPL RAP1B FKBP5 MMP13 ZBTB7A BMPR2 MTOR

Column: evcna-2-3-202-SupplementaryMaterials.pdf-15-miR-19b-3p
Genes (30): MYLIP BCL3 HIPK3 PITX1 CUL5 ARID4B DNMT1 NCOA3 CYP19A1 MYCN ATXN1 SOCS1 TLR2 GCM1 KAT2B BCL2L11 PKNOX1 MXD1 TGFBR2 PRKAA1 MTUS1 TP53 PPP2R5E HIPK1 TNFAIP3 SMAD4 ESR1 BMPR2 PTEN BACE1

Column: evcna-2-3-202-SupplementaryMaterials.pdf-15-miR-30b-5p
Genes (27): DLL4 SIX1 CTHRC1 BCL2 BCL9 RUNX2 MBNL2 BCL6 NOTCH1 MBNL1 SMAD1 TP53 SNAI1 HOXA1 PDGFRB ATG12 SOCS1 RASAL2 BECN1 DNMT1 EIF2S1 CCNE2 MBNL3 SERPINE1 EIF5A2 CAT ERG

Column: evcna-2-3-202-SupplementaryMaterials.pdf-16-CDK1
Genes (31): ETS1 NFAT5 GNA13 DMD HIF1AN DKK1 PRKCE IL25 DOCK1 MET MPRIP KLF13 DACT3 JAZF1 MLH1 FOXO3 MAP4K4 ICAM1 CXCL12 MMP16 FOXP3 CREG1 HOXC13 FZD3 MCM2 EMSY NUMB E2F2 PPP2R2A LATS2 ITGA5

Column: evcna-2-3-202-SupplementaryMaterials.pdf-16-BCL2
Genes (31): MAPK9 DNMT1 CCND1 EGR2 ETV1 CRIM1 BMPR2 E2F3 CDKN1A IRF2 DUSP2 LIMK1 EGLN3 EPAS1 DAPK3 HIF1A FBXO31 MAP2K3 BNIP2 BCL2L11 KIF26B MAP3K12 ITGB8 CCND2 MYC E2F1 GJA1 MEF2D MAP3K5 MCL1 KIT

Column: evcna-2-3-202-SupplementaryMaterials.pdf-16-AKR1B10
Genes (30): COL5A1 CDH2 BNIP3 ANGPT2 CPEB4 ARL6IP5 CLINT1 APH1A CDK6 ARF6 BRAF CBFB DDC DDX17 CCN2 ALPG CDK4 C11orf65 CTNND1 ALDH3A1 CD28 AP1G1 CCDC43 CDKN1A CAMK1D CEP19 CD40 CFTR DDX6 CD44

Column: evcna-2-3-202-SupplementaryMaterials.pdf-16-CPEB2
Genes (31): FBXW7 ESR2 MAP2K4 RFFL DUSP10 MAPK8 KLF2 OSBPL2 KLF4 MYCBP2 MAPRE1 RGS5 MYLIP SIRT1 HDAC2 PTEN RAD21 TGFBR2 HIPK1 STAT3 NR1H4 KAT2B PCGF5 SOCS5 PHLPP1 HIPK3 ITGA5 IKZF1 LASP1 DNMT1 OSBPL8

Column: evcna-2-3-202-SupplementaryMaterials.pdf-16-ALDH5A1
Genes (31): COL1A2 CPEB3 COL3A1 DNMT1 CDK2 DICER1 CD276 CLDN1 CCND1 BACE1 DKK1 ATG9A COL5A2 CDC42 CALCR CACNA1C CCNT2 COL4A2 COL4A1 CDK4 COL10A1 BCL2 CYP2C19 DNMT3A CD93 CPEB4 CCND2 CDK6 BCL7A CEACAM6 CDC7

Column: evcna-2-3-202-SupplementaryMaterials.pdf-17-miR-31-5p
Genes (6): BAP1 ABCB9 CASR C1QTNF9 ARID1A ARPC5

Column: evcna-2-3-202-SupplementaryMaterials.pdf-17-miR-20a-5p
Genes (6): APP ATG16L1 ARHGAP12 BAMBI ABL2 ANKH

Column: evcna-2-3-202-SupplementaryMaterials.pdf-17-miR-574-3p
Genes (6): CLTC RXRA CUL2 EP300 EGFR RAC1

Column: evcna-2-3-202-SupplementaryMaterials.pdf-17-miR-145-5p
Genes (6): ABHD17C ADAM17 ABRACL ADD3 ABCC1 ACTB

Column: evcna-2-3-202-SupplementaryMaterials.pdf-17-miR-92a-3p
Genes (6): CD69 CCL8 BCL2L11 CDH1 BMPR2 ARID4B

Column: evcna-2-3-202-SupplementaryMaterials.pdf-17-miR-29a-3p
Genes (6): AHR ADAM12 ADAMTS9 AKT2 ABL1 AKT3

Column: evcna-2-3-202-SupplementaryMaterials.pdf-18-SLC1A2
Genes (16): SPRY3 SMAD4 SPRED2 STMN1 XRCC5 SPRY1 SRC WASF3 SPRED1 SPRY4 YY1 SP7 TBXA2R STK40 SOX4 TIAM1

Column: evcna-2-3-202-SupplementaryMaterials.pdf-18-PTPRO
Genes (20): RUNX3 RBL2 TGFBR2 SMAD7 TIMP2 RUNX1 UBE2C REST STAT3 TGFBR1 RGS5 PURA RB1 TP53INP1 SMAD4 TCEAL1 RB1CC1 SIRPA TSG101 RBL1

Column: evcna-2-3-202-SupplementaryMaterials.pdf-18-F11R
Genes (20): FAM3C IRS1 HDAC2 JADE1 DENND10 HDAC11 HMGA2 FSCN1 GMFB GOLM1 HOXA9 HLTF FXN IGF1R ILK IFNB1 FLI1 IRS2 ITGB8 FZD7

Column: evcna-2-3-202-SupplementaryMaterials.pdf-18-GPR85
Genes (20): MCL1 ITGA6 KREMEN2 GSK3B MMP2 LAMC2 ITIH5 IGF1 ITGB1 IMPDH1 IFNAR1 HBP1 KDM5B HMGCR LPL LOX ITGA11 KEAP1 KLF4 MUC1

Column: evcna-2-3-202-SupplementaryMaterials.pdf-19-SGPP2
Genes (13): XRCC5 WASF3 SRC SP7 SPRY3 YY1 SOX4 STMN1 SPRY1 TIAM1 SPRY4 STK40 SMAD4

Column: evcna-2-3-202-SupplementaryMaterials.pdf-19-PTEN
Genes (24): SMAD7 RGS5 PTPRO REST STAT3 PURA TP53INP1 TIMP2 RB1 SIRPA TCEAL1 RBL2 VEGFA TGFBR2 RUNX3 UBE2C WEE1 RUNX1 ZFYVE9 TGFBR1 RBL1 SMAD4 TSG101 RB1CC1

Column: evcna-2-3-202-SupplementaryMaterials.pdf-19-ETS1
Genes (24): FXN F11R IRS1 JADE1 HOXA9 IRS2 FAM3C HDAC2 GMFB DENND10 FZD7 HMGA2 KLF4 IGF1R JAG1 HLTF FSCN1 GOLM1 IFNB1 KLF5 FLI1 ILK HDAC11 ITGB8

Column: evcna-2-3-202-SupplementaryMaterials.pdf-19-GLUL
Genes (15): ITIH1 HBP1 MMP2 MYC LOX LPL NASP ITGA1 KLF4 MYCN MCL1 NPBWR2 MUC1 IGF1 IFNAR1

Column: evcna-2-3-202-SupplementaryMaterials.pdf-21-BAX
Genes (30): LTF POR FGFR1 ING4 PSMD10 BCL2L2 CCL5 MAPK1 NRAS PIM1 CDK6 CTNNB1 MAP2K3 MEF2C CPD CD274 EZH2 PAPPA CADM1 BIRC5 JAG1 LZTS1 HDGF POU4F2 PLXNB1 BCL2L11 GALNT7 GSR MAPK8 PTEN

Column: evcna-2-3-202-SupplementaryMaterials.pdf-21-BCL2L11
Genes (30): CCND2 FBXO31 DNAJC27 ETV1 BMPR2 BMP2 KAT2B IGFBP3 HSPB2 CDKN1A ITGB8 E2F3 LDLR CYP7B1 HIF1A GPR137B BRCA2 CLU CCND1 E2F1 EGR2 EPAS1 DNMT1 HBP1 CLOCK LIMK1 DAPK3 JAK1 CCL1 ICAM1

Column: evcna-2-3-202-SupplementaryMaterials.pdf-21-ATM
Genes (30): MAPK9 MYLIP CASP7 FASTK PTEN HMGA2 HIPK3 FAS CDKN1A SIRPA BMP2 BCL10 MFN2 IL10 CDX2 RND3 RUNX3 LIMK1 E2F1 MGST2 CXCL8 RARB RB1 CCND1 ERCC1 MYB CYP19A1 RBL2 HIF1A RUNX1

Column: evcna-2-3-202-SupplementaryMaterials.pdf-21-ARF1
Genes (29): GNAI1 FAS PDCD4 FH NFATC3 MYC NPR1 KITLG HOXA10 NRP1 PBX3 ESRRG CRKL FOXM1 MTDH ARPP19 MCL1 PTEN HMGB1 ITGB3 BANP CTNNB1 NOD2 POLR3D CDK6 HSPB6 IGF1R BMI1 MAPK1

Column: evcna-2-3-202-SupplementaryMaterials.pdf-21-MGMT
Genes (10): ZWINT MMP13 XRCC3 SERPINB9 SKI SFRP1 PRDM1 SEPTIN7 XBP1 RGMA

Column: evcna-2-3-202-SupplementaryMaterials.pdf-23-QKI
Genes (5): SRGAP2 SRGAP1 SUFU SEMA4D RAB15

Column: evcna-2-3-202-SupplementaryMaterials.pdf-23-MAP3K12
Genes (5): MMP2 MAPK9 MEF2D MFN2 MDM2

Column: evcna-2-3-202-SupplementaryMaterials.pdf-23-SLC2A3
Genes (5): STAT3 ULK1 TIMP2 VEGFA TGFBR2

Column: evcna-2-3-202-SupplementaryMaterials.pdf-23-RAB11A
Genes (5): TAC1 RAC1 RAB14 SUZ12 RUNX2

Column: evcna-2-3-202-SupplementaryMaterials.pdf-24-miR-34a-5p
Genes (40): BCL2 ATG4D DLL1 DMAC2L CACNB3 ANK3 CEBPB CD44 BIRC5 AKT1 ATG4B CDKN2C ATG4A AXIN2 ATG4C AIP ACSL4 ACSL1 CDK4 AXL BMP7 CDK6 CDKN2A CD24 E2F1 AR AGTR1 CYBB ATG5 BAX ATG7 CCL22 CDC25A ARHGDIB BECN1 CCND1 DGUOK CCNE2 CSF1R CCND3

Column: evcna-2-3-202-SupplementaryMaterials.pdf-24-miR-199a-3p
Genes (27): KDR HGF DNAJA4 VEGFA FLT1 YAP1 IGF1 MAPK9 MAPK1 CDK7 APOE AKT1 ZHX1 MAPK14 MTOR SMARCA2 PTGS2 TFAM CAV2 PAK4 ITGA3 CD44 STK11 FOXA2 MAPK8 MET FUT4

Column: evcna-2-3-202-SupplementaryMaterials.pdf-24-miR-328-3p
Genes (9): KCNH2 H2AX PTPRJ PLCE1 SFRP1 MMP16 BACE1 ABCG2 CD44

Column: evcna-2-3-202-SupplementaryMaterials.pdf-24-miR-132-3p
Genes (32): BDNF CCNA2 MMP9 RB1 AGO2 PIK3R3 IRAK4 SPRED1 SOX4 ARHGAP32 SOX6 RASA1 SMAD2 JPT1 SLC2A1 CRK SPRY1 MUC13 YY1AP1 GDF5 HBEGF CCNB1 TJAP1 TLN2 CDKN1A RAF1 FOXO1 SIRT1 KLHL11 SOX5 EGFR MAPK1

Column: evcna-2-3-202-SupplementaryMaterials.pdf-24-miR-218-5p
Genes (41): SFRP2 OTUD7B DKK2 LEF1 POU2F2 GJA1 LGR4 RICTOR RUNX2 CDK6 RPS6KB1 KIT CDKN1B GLI2 EFNA1 BMI1 EBP RET CDH2 BIRC6 HMOX1 SMO EGFR BCL9 HMGB1 ROBO1 LASP1 HOXB3 IKBKB MRPS27 NUP93 MBNL2 ACTN1 RPS6KA3 LAMB3 SH3GL1 MMP2 BIRC5 E2F2 PDGFRA MITF

Column: evcna-2-3-202-SupplementaryMaterials.pdf-24-miR-152-3p
Genes (25): CSF1 TACC3 DNMT1 KLF4 MAFB TGFA CCKBR ITGA5 FGFR3 CD151 CCND1 ADAM17 IGF1R ATG14 KRAS ALCAM NRP1 PTEN PIK3R3 HLA-G WNT1 IRS1 FGF2 CD274 DKK1

Column: evcna-2-3-202-SupplementaryMaterials.pdf-24-miR-26a-5p
Genes (41): GSK3B EZH2 DUSP4 BAG4 DUSP5 LIN28B IL6 CCN2 CPEB4 ESR1 FGF9 IFNB1 CPEB3 IGF1 CDK6 FUT8 CKS2 GDAP1 JAG1 ARL4C ITGA5 CCNE2 CDK8 E2F2 CHEK1 HGF DNMT3B LARP1 ABCA1 CHD1 HMGA2 CCND2 HOXA5 AMACR CDC6 ADAM17 HMGA1 CCNE1 ATM CPEB2 ACVR1

Column: evcna-2-3-202-SupplementaryMaterials.pdf-25-E2F3
Genes (31): KIT GALNT7 IMPDH2 IGF2BP3 IMPA1 GRM7 KLF4 EPHA5 KCNH2 HNF4A IFNB1 INHBB FOS HNF4G HMGB1 KDM4A FUT8 FLOT2 GFRA3 JAG1 FOSL1 KLB GAS1 HDAC1 FOXP1 IL6R KLF12 GDF5 ERBB2 FKBP1B KCNH1

Column: evcna-2-3-202-SupplementaryMaterials.pdf-25-SOST
Genes (7): VOPP1 TOB1 WASF3 VPS51 STAM2 SP1 TFF1

Column: evcna-2-3-202-SupplementaryMaterials.pdf-25-LOXL2
Genes (32): NOS2 MALT1 MAP3K2 TRPC6 NRP1 PLOD2 STRADB TDG PHB1 SMAD1 ST8SIA4 RCBTB1 PTGS2 MTDH PRKCD TUT4 NAMPT TET2 PTPN13 RB1 MCL1 SERBP1 ST3GAL6 PLAG1 PIK3C2A PIK3CG WEE1 PTEN SMAD4 NRAS PRDX3 MYC

Column: evcna-2-3-202-SupplementaryMaterials.pdf-26-miR-130a-3p
Genes (32): PDGFRA TAC1 MEOX2 KLF4 DLL4 HOXA10 MAP3K12 PPARGC1A PPARG PPARA SLAIN1 TGFB1 MAFB IL18 DICER1 PTEN TGFBR2 APP ATXN1 ESR1 RUNX3 MYC RAB5A TNF XIAP IFITM1 ATG2B MECP2 HOXA5 SMAD4 CSF1 GJA1

Column: evcna-2-3-202-SupplementaryMaterials.pdf-26-miR-16-5p; evcna-2-3-202-SupplementaryMaterials.pdf-26-miR-197-3p
Genes (41): KDR FGFR1 ACVR2A CCND1 CCND3 HMGA2 BRCA1 APP HDGF MYB BACE1 CCNT2 CCNE1 BCL2 HGF AXIN2 CDK6 HMGA1 FGF2 CCND2 IFNG ADORA2A ARHGDIA IGF1R CAPRIN1 CDS2 BMI1 CLDN2 CHUK KRAS METTL13 BDNF MAP7 GLS2 IL12B CADM1 BIRC5 AKT3 MTOR ARL2 CHEK1

Column: evcna-2-3-202-SupplementaryMaterials.pdf-26-miR-409-3p
Genes (20): NLK FGB MET IFNG UGT2B17 RECK AKT1 RDX MGMT ANG CTNND1 PHF10 FRAT1 FGA GAB1 ZEB1 STAG2 RSU1 FGG ELF2

Column: evcna-2-3-202-SupplementaryMaterials.pdf-26-miR-27a-3p
Genes (40): NFE2L2 APC HMGCR GRB2 GATA3 HIPK2 MAPK14 HOXA10 GSK3B EGFR PDS5B FOXO1 MRC1 MYT1 PAX3 GATA2 KRAS CCND1 PPARG LAMP2 CDC27 PSAP MAP2K4 PHB1 PIK3CG PHLPP2 FSTL1 PLAG1 MET BTG2 DPYD ABCA1 FBXW7 DKK2 HIF1A PRKAA2 IGF1 PINK1 IFNG LDLR

Column: evcna-2-3-202-SupplementaryMaterials.pdf-26-miR-30a-5p
Genes (41): PRDM1 RAB38 PIK3CD MTDH BECN1 DTL DNMT1 LOX RPA1 BCL9 ITGB3 NEDD4L ABL1 CCNE2 KLF9 CDH1 FOXD1 HYCC1 CD99 PRRT2 NOTCH1 NCAM1 BCL11A MBNL3 ERG NT5E HSPA5 IL21R MBNL1 ATF1 CBX3 HNF4G NEUROD1 EYA2 FOXL2 MBNL2 PIK3R2 AVEN RUNX2 ESR2 BDNF

Column: evcna-2-3-202-SupplementaryMaterials.pdf-26-miR-331-3p
Genes (7): FHIT NRP2 ING5 ERBB2 PHLPP1 DOHH E2F1

Column: evcna-2-3-202-SupplementaryMaterials.pdf-27-NCOR2; evcna-2-3-202-SupplementaryMaterials.pdf-27-NCOR2_1
Genes (23): TPPP3 PURA PPM1D SOX5 TP53 OPRM1 WNT4 WEE1 NCSTN SOX6 SLC6A4 RPS6KB1 WNT3A PTGS2 UNG VEGFA SOCS3 RICTOR YAP1 PRDM4 RAF1 PIM1 RECK

Column: evcna-2-3-202-SupplementaryMaterials.pdf-27-RARA
Genes (24): RXRA SIGLEC1 SLC7A11 ZBTB10 SMAD2 TP53 SP3 SPRY2 SMAD5 YAP1 THRB TRIM27 YWHAZ TFPI WDR77 SP4 WEE1 SEMA6A SEMA7A WNK1 SFRP1 SP1 SLC6A8 SMAD4

Column: evcna-2-3-202-SupplementaryMaterials.pdf-27-SEPT7
Genes (12): TUBB4B TNRC6A VIM TP53 SMAD1 SKP2 TET1 UBE3C SNAI1 TRAF3IP2 SOX4 TAB3

Column: evcna-2-3-202-SupplementaryMaterials.pdf-28-miR-376a-3p
Genes (12): IGF1R CASP8 KLF15 CDK2 MEPE ATG4C PIK3R1 AGO2 SRSF11 SLC16A1 TTK ACVR1C

Column: evcna-2-3-202-SupplementaryMaterials.pdf-28-miR-376c-3p
Genes (11): UGT2B17 TGFA GRB2 BCL2 IGF1R ACVR1C NR5A2 UGT2B15 RUNX2 TGFBR1 BMI1

Column: evcna-2-3-202-SupplementaryMaterials.pdf-28-miR-210-3p
Genes (41): FGFRL1 EFNA3 MCM3 HIF1A ATG7 PTPN1 AIFM3 PIM1 EHD2 IGFBP3 CASP8AP2 CPEB2 LDHA GPD1L INPP5A DDAH1 DIMT1 HOXA9 COXFA4 E2F3 PTBP3 BNIP3 PTPN2 BTK PLK1 MNT NPTX1 P4HB ALDH5A1 FOXN3 KCMF1 BDNF MRE11 COL4A2 LDHB NCAM1 FOXP3 HOXA1 ISCU HSD17B1 HIF3A

Column: evcna-2-3-202-SupplementaryMaterials.pdf-28-miR-106b-5p
Genes (40): KAT2B NIBAN1 E2F1 BCL2L11 E2F5 STAT3 SMAD7 CCND2 CASP7 SETD2 MMP2 RBL2 PRRX1 RHOC CDKN1A MAPK9 EOMES TNFSF11 RUNX3 TCEAL1 PURA ATG16L1 TNFRSF10A ITCH RBL1 MFN2 CASP8 APP HIF1A SLC2A4 APC PKD2 FYN PTEN CCND1 JAK1 CYBB DAB2 RB1 E2F3

Column: evcna-2-3-202-SupplementaryMaterials.pdf-28-miR-224-5p
Genes (34): CXCR4 CDH1 MBD2 FOSB CASP3 TPD52 DPYSL2 KRAS PTX3 NIT1 PAK2 SMAD4 NCOA6 RAC1 CDC42 TCEAL1 MTOR SERPINF2 PEBP1 AP2M1 EYA4 KLK10 DIO1 TRIB1 PHLPP2 GSK3B PHLPP1 RASSF8 CASP7 HOXD10 API5 APLN EDNRA BCL2

Column: evcna-2-3-202-SupplementaryMaterials.pdf-28-miR-29c-3p
Genes (41): CDK6 DNMT3B COL5A2 CTNND1 FRAT2 ITGB1 COL1A1 LAMC1 ITGA6 LOX COL10A1 HMGCR LAMC2 COL21A1 AKT3 CDC42 CNOT6 DNMT3A LRP6 KLF4 COL4A2 FZD5 FGG FZD4 CCND2 GAPDH FGB CREB5 FBN1 COL15A1 COL3A1 IGFBP1 FGA AKT2 BACE1 COL4A1 COL7A1 BCL2 COL1A2 ADAM12 CD274

Column: evcna-2-3-202-SupplementaryMaterials.pdf-28-miR-335-5p
Genes (38): LRG1 MAPK1 TUG1 PARP1 IGF1R BRCA1 DKK1 ZEB2 FOXA2 MYC POU5F1 TCEAL9 RASA1 ROCK1 RUNX2 SOX4 SIAH2 TNC RB1 CRKL CXCR4 ID4 SP1 SOX17 GRM4 DAAM2 FMNL3 MERTK EPN2 BCL2L2 TFF2 FMN2 UBE2F ARPC5L BIRC5 PTPRN2 TRIM29 PLAUR

Column: evcna-2-3-202-SupplementaryMaterials.pdf-29-miR-146a-5p
Genes (40): FADD LFNG KIF22 CASP7 HOXD10 MT-CO2 BRCA1 COPS8 CD40LG BRCA2 MIF FAF1 CCND2 LAMC2 CARD10 DUSP1 ICAM1 LRP2 EGFR BCLAF1 ELAVL1 CXCL12 CCNA2 CCL5 CDKN3 IRAK2 IRAK1 IL6 FAS CDKN1A L1CAM CXCR4 FANCM CNOT6L CCND1 CPM CD80 CXCL8 ERBB4 CFH

Column: evcna-2-3-202-SupplementaryMaterials.pdf-29-miR-10a-5p
Genes (20): BTRC HOXA1 TRA2B BCL6 EPHA4 ACTG1 MMP14 USF2 SERPINE1 CHL1 NCOR2 PTEN BCL2L11 MAPK8IP1 SRSF1 BDNF PIK3CG MAP3K7 NOD2 GP1BA

Column: evcna-2-3-202-SupplementaryMaterials.pdf-29-miR-27b-3p
Genes (41): PSAP PHB1 CREB1 CCNT1 LDLR NR2F2 EDNRA CDH5 HMGB3 OSBPL6 CCNG1 PPARG MFF FOXJ3 ADORA2B ABCA1 MMP13 MET NOTCH1 ROR1 CYP1B1 CYP3A4 PAX3 FZD7 PLK2 RUNX1 PINK1 NR5A2 PAX7 EGFR FOXO1 DPYD CX3CL1 KHSRP HIP1R CDH11 SEMA6A RET CCNA2 EYA4 CRISP2

Column: evcna-2-3-202-SupplementaryMaterials.pdf-29-miR-193a-5p
Genes (10): TP73 IGF2BP1 ERBB2 SRR PIK3R3 NLN ING5 MTOR WT1 TFAP2A

Column: evcna-2-3-202-SupplementaryMaterials.pdf-29-miR-149-5p
Genes (14): ZBTB2 PPM1F MYD88 FGF21 SP1 FOXM1 BBC3 FASLG IL6 GPC1 MTHFR GIT1 PTGER2 FGFR1

Column: evcna-2-3-202-SupplementaryMaterials.pdf-30-miR-181a-5p
Genes (38): NOTCH1 KLF6 BCL2L11 CDX2 FOS CDKN1A MAP2K1 HIPK2 DDX3X MAPK1 ABCG2 GPR78 CDKN1B COL16A1 IFNG CEBPA ATG5 MCL1 DUSP5 KAT2B BCL2 HRAS KRAS AHR E2F5 EGR1 GATA6 CD4 BAX MTMR3 GPD1L CTNNB1 NLK ATM DDIT4 DUSP6 CTDSPL INPP4B
